Paper: PMC12222210 (part 3 of 5)
Source: Rummagene, which extracts columns of genes from supplementary tables. Genes are given as human symbols even where the study used another organism, and not in the table's order.

Column: Table_1.xlsx-S9-Unnamed_21
Genes (1190): FEZF1 VWC2 LRRC15 FGGY METTL8 RGS14 TENT4B DDAH2 CLEC2L BPI DEFB107B SNX1 TPO ARPC2 RSPH10B2 ATP6V0E2 ABCA4 LMNB2 OR4K1 BEST2 SORBS1 ATG10 PRDX6 WDR45B BBOX1 ALDOA PPP1CC TM4SF4 HBA2 PLOD1 IQSEC3 CCNL2 ATE1 DLAT LZTS1 B3GALT2 NOTCH1 MNMIP1 PAX9 WDR83 ANKRD62 ESPN MS4A12 WAPL CNR1 MYCBP DENND4C BTN3A1 CLDN4 FZR1 PLPP2 ZNF343 FABP6 RAB2A IRGC CASC3 MCM3AP ALDH18A1 RAB36 STX11 TIMM13 SH3D19 NUPR2 RIMBP2 ATOX1 TMEM138 DUS4L-BCAP29 ARG2 SDHA MALSU1 PDXP LRRC10B ATG9A SLC25A32 PAK1IP1 HINT3 SLC4A1AP CCDC71 CCDC136 H4C4 LY6K PKD1L2 ANKRD44 OR2T8 LAMC1 GPR155 SPEF1 CENPX ANKRD18A MROH2A NTN5 ATP5F1D COMMD3 ELAPOR1 ARHGEF11 INF2 ADAM15 COL23A1 SMIM35 VSIG2 DEFB135 GOLGA6B LY75 FADS3 SNX2 GDPD3 NCR3LG1 CDKN1B TACSTD2 MFAP4 LLGL2 KPNA6 NBPF4 PHAF1 TMEM239 MRPL2 PDGFRA RAB34 ABCB11 DPEP3 KLF12 DGKZ KCTD15 PRDX2 ABCB10 EMG1 RAD21L1 PPP1R16B ACSBG2 RECK BSG QNG1 CAND1 CRAT FCAMR C6 MTFR2 VANGL1 TK1 CCDC122 WDR4 BOD1L2 PIP ARL5A YOD1 STOML2 SEC22A NCKIPSD SPATA31D1 USP8 CFAP99 SNTB2 B4GALT4 EFCAB11 CRYBA2 TCEA2 SIVA1 KIF1A EPM2AIP1 IFRD2 COA5 BDH1 ABHD10 FHIT CERS3 MYH14 DHCR24 KRTAP27-1 SLC2A11 ZNF213 CCZ1 PLET1 FUT4 SCX ZNF273 HORMAD2 ELP5 FBLN1 BACH2 LRRC18 DNASE2B CEP135 DDX11 SCHIP1 SFTPA2 TRDMT1 OR9H1 ZNF786 ZFP41 ARIH2 LTBP3 SH2D1B SPTLC2 DBX1 PIGX TMEM202 MYOG CERK BTN1A1 DNAAF11 LIMK1 MCFD2 LRRN2 IRF2BPL C8orf58 IL32 UBALD2 FLII SPATA9 SGCD ELAVL4 PPIL2 SFTPD GNL3 FAM90A22 AIF1L OTUD3 LSM3 AMT PTDSS1 RPF2 EMC1 RMC1 HLA-B BCL2L1 UCP1 IL6 KLF4 ZNF77 NBPF1 MIOX ANO8 SMIM19 RRP12 C17orf100 URGCP PRMT6 H6PD DEFB4B TMEM176A SCARB2 MEFV POLR2B UROC1 ASGR2 SERPINB7 CALHM3 TMEM213 LCE2B CD164L2 KCNIP1 ADH7 FEZ2 PHF2 ZNF114 BUD13 NXPE2 C7 MARCHF8 S100A10 DNAJC5G SLC4A10 RSU1 GRAMD1A ADNP RANBP17 SMG9 SELENOF KLHL24 KIAA0930 HAUS1 XRCC5 PCLAF ARPIN UPK1B COL6A3 ZNF12 SEPTIN7 SNRPG ATP6V1E1 NBPF15 SLC22A15 OR10G3 HOXC10 CHRM4 ANXA9 TNFRSF11A NPTXR NEURL3 GATA6 ZNF668 NEUROG3 EIF3C ADCYAP1 MROH8 RNF182 SLC9A5 PHB1 TXNRD2 CRTC2 SENP7 VPS39 ZBTB12 KLK2 NT5DC2 KCTD19 NDC1 GOLGA8M ADAM23 ZNF713 MDFI HSPBP1 WASF1 RPL3L PAK1 CD96 MAB21L4 NEUROG2 ZNF761 ENTPD2 DDX19B ZIC5 EZR RBP2 E2F7 SAMD9 TREM2 NDUFB9 CERT1 MKRN3 ZIC2 MRPL43 ZBTB48 SLC60A1 ARHGEF4 SLC9A3 TEAD1 RTF1 LOXL2 SPATA31H1 PASK PAPSS2 MAP1S GPR137B TAF5 PKP3 CA9 ING1 CHTOP PGAP6 EIF4H AP3S1 TUBA4B ZNF677 COMMD2 NEU4 IZUMO1R NDN DCDC2B PRR29 RFPL4AL1 SLC25A23 PLK2 NCAN SH3BP2 LSM4 DCTN3 LMBRD1 TACC3 FCHO1 LARGE2 SHISA7 CACUL1 AGPAT3 LYRM7 ZMYM6 LIMS3 RPL38 ADGRA3 SLC30A1 MRPL18 SDHB POMT1 FEZ1 TANC2 SNAP23 PDE6B MYH3 IGSF9B SPRR1A AARS2 KCNH7 GHR KEL DDX47 C8orf82 PIGS OR1J4 ATP6V0C PLA2G5 SGO2 UGT1A4 FCRL2 PAM16 MICOS10 ZNF516 ABCC5 S100A16 MICAL2 GPN1 TMEM235 PRDM6 ZNF618 UBTD1 AP2A1 ETV4 ADGRE1 PRRT2 EI24 ZHX2 GFY NR1H2 PAPSS1 PLXNB2 AKAP19 TFAP4 OR2T2 GSTM1 SEC63 SMOC2 SLC25A4 ZNHIT6 EDDM3B NUTM2E ATP13A2 RFPL4B TBX6 KRT78 AQP12A NHP2 KPNA1 TICAM2 OLIG1 PIGL H3C8 ACTN1 BTG2 PCK1 OR8A1 ARPC1B VARS2 IL34 SHLD2 TSC22D4 GJB6 ARMC5 GLP2R TMPRSS11B TMOD1 MC2R ELOB GNAZ BOLA3 LCN10 TNXB SERPINA5 IGFBP5 SOWAHB MOB1A UBAP1L ZCCHC24 BMP1 RFTN2 PCDHA13 SLC30A8 TCL1A DENND5B CLIC4 HRC MPV17L CD1A ZNF282 CHD5 PTPRD SCAMP4 ITM2C BRD9 HOXC13 DYNC2I2 THG1L SLC31A2 CEMP1 NAPSA ACYP2 TRMT61A IRF3 PNPLA5 FUT1 STAC3 IRAK2 LRFN2 TRIQK ANK2 EPB41L5 WNK1 PCDHB16 ARHGAP19 UQCRC1 MRRF NBR1 MAP6 CCR5 EXTL3 CRY2 ESPL1 ISYNA1 TIGD5 DPM2 PTPN18 AICDA TBC1D28 GM2A PKP2 TRAPPC12 MFSD12 DCANP1 PCDHA3 TNNI2 PRPH2 NR2C2 OLAH SLC15A1 KMT2C KRTAP20-2 AKR7L PPIAL4E ZC3HAV1L CENATAC PDK2 FBF1 TOX3 S100A12 TAS1R2 RFPL4A OSMR H2AZ2 TMEM225B ZNF692 SOX10 FYRD1 RNF2 NLRP11 TMEM52 MICAL3 GHRH NSFL1C LIMS4 TUBAL3 AUH RAET1E GTF2H1 EXOSC7 FOXI3 ZNF385B CD1B RAPGEFL1 DCLK2 SULT1A2 CUX2 OSGEP SYTL1 LHFPL6 TM9SF3 ALX4 TM4SF19 MARCHF4 HEATR4 C16orf89 TIPIN NTSR1 DYNLT4 LCN15 GAS6 MROH6 IL12B BTBD8 NME6 C1QL2 PRIMPOL TMEM165 NDUFAF3 ERAP2 FCHSD1 CLSTN3 FRMD5 IMPACT QRICH1 SLC35E2B CAT HMGN4 PCNX3 LRRC63 OR2Y1 REX1BD JOSD1 OTUD7A CRIPTO HBA1 TRIOBP PLA2G4B SNRNP27 HMHB1 RSPO4 SSTR5 GATB PKNOX1 CAPN11 SBNO1 FAM171A2 RPL17-C18orf32 ITGA2B CARD6 RBM8A LHFPL7 FSTL3 WWP2 VN1R5 ZNF496 IL6ST PTGFRN ADISSP MYO5C DRG2 CDCA5 ZNF541 DOK1 MRPL34 FASTKD1 CELSR3 OXLD1 XTBD1 SPRR2A ADAM33 CHI3L1 NPIPA7 PARP10 DLG4 MYO1A PRKCQ MMACHC CSF3R ENG MEDAG RASGEF1A SLC6A4 MAGEF1 NELFA LIMD2 NIBAN1 HEXIM2 PACC1 ZFHX2 ADARB2 MYLK2 MRPL12 RNF114 CKAP2 ARC SERP1 SPDYE13 RHBDD3 FAT2 MCTP1 WNT3A ASB16 TYW1 SPOCD1 SLC25A35 KDM4B GGA1 LGALS9C COPS7A ACSL5 PTPN4 SYVN1 SMAP1 ZFP2 MAPK10 FAU CLPX USP17L18 NBL1 ATP4B XKR9 TMEM203 CLTCL1 JAK2 CLEC4F MISP DVL2 DUSP28 ISCA2 CCDC107 KCNQ5 ZER1 SOCS3 TUBB8 SMO ZNF525 SSH1 ZDHHC1 GPN2 PRRT1B CLSTN2 LMNTD2 VAT1 NCF1 NAMPT PSMC5 SLC6A11 FLOT1 NPAP1 MEPCE RUVBL2 TNFAIP6 KIAA1614 NACC1 TENT4A PSMA7 ETV3L DPY19L2 PRKRIP1 NOXO1 STIM2 EIF5B WIPI2 CSK TRAPPC11 CRNN TFF1 ABHD17A TNFSF4 HSD17B12 SFT2D1 TMC2 PATZ1 CYFIP2 RNF7 ARHGAP22 MS4A10 TTLL11 LRRC10 ADAR UPK3BL1 HS2ST1 AFAP1 SPINT1 EFCAB6 SNX24 HMBS APOBEC3D GNAI2 LY75-CD302 MBTPS1 RLIG1 SLC24A2 CD79B IER5 CLIP2 TNP2 OR9A2 TIMP2 TMED4 SEC31A GMDS CST8 ADCY9 LRRC61 SACK1D TNN IFT56 TLL2 DPYSL4 SELENOI ZNF268 ITIH1 PTPRS SLC5A6 ACP4 OR3A2 ARFGEF2 EFCAB5 CELA1 MSH5 DEFB103B UBTF SAPCD2 BTN2A1 COQ3 PTPRH MICA ASDURF ASB8 RNF40 RPL13 SIRT6 KRTAP10-11 NOTUM SH3GLB2 XCR1 IL11 SLC39A6 GPR142 FAM86B2 TSC22D2 MSRB2 ADRM1 CHD3 EIF2B5 GLYR1 SMURF1 ORM2 YPEL1 SLC25A33 BAG1 C19orf44 SH2D6 CHID1 ZNF774 SLC35B2 PRR20G DLG5 OR2T5 MROH1 CST1 BOLA2-SMG1P6 PKDCC SPARC FDXR UGT1A10 ADAM17 IL17RE MTA3 ARID1A EPAS1 IQUB KIF18B WHR1 RTKN TBR1 PPP1R14D RGS2 EVI2A SPATA31D4 PLGLB2 CLDN8 ABCA9 ENOX1 AQP12B ROBO3 SLC16A11 CENPU OR10G9 SAR1A TAF11L3 PPP1R2 TMEM74B PLA2G12A FAM90A17 PRPF39 FUT3 DNMT3L RLBP1 SNAPC3 TDRD10 NME7 PTBP3 FAM167A GNAO1 SLC35A3 METTL3 DALRD3 STX6 MYL10 PPAT PRF1 BHLHA9 SLC6A18 LAMA3 PALM KSR2 OR4Q3 PDE8B NOS1 HSP90AB1 ZNF106 TERF2 GPATCH8 HILPDA BRSK2 CYP1A2 KCNN4 CDCA8 SCGB1C1 TSKS FAM227B MAFA UBB PROZ UBE2QL1 SNAI2 DOCK8 STK16 PCDH9 MICB PRSS22 TMOD3 INPP4A KIT HAUS4 SPATA18 FLNC CGB1 SMIM21 PLAUR ZNF410 CCDC170 SLC15A4 MAD1L1 ARHGAP24 PSRC1 AK8 ERO1B FGA LMOD1 RPL10A FIG4 PRDM14 SFXN4 TEX22 GATAD2B NDUFS3 XKR5 MDFIC RECQL4 COL5A1 FAM227A PROX1 SYNPO TBC1D31 GABRG1 PSPH SYT1 BLOC1S4 HDHD2 NUCB2 MRFAP1 DNAH1 ARHGEF10 NHERF1 PLEKHG7 ZYX NRDC ENHO RNH1 EFNB3 NGLY1 KXD1 CLMN RIN2 HINFP LYST RXYLT1 TMEM170B PIK3R6 KCNAB3 C10orf71 YEATS4 NAT14 CXCL12 SLC27A1 TM4SF1 FAF1 SHMT2 KRTCAP3 SFTA2 MRPL15 TMEM59 TNIK REEP1 TOX4 STUB1 KRTAP6-2 TMEM35B CCNA2 NOL7 RTBDN PCDHAC1 LUC7L CES4A KRTAP22-2 PCSK1 DHX9 TEFM TRPM8 ZNF384 PIK3R5 RABL2B KCNJ12 MIS18A ANO1 LCE1B NES SLC22A1 ZNG1A CSGALNACT2 TBX20 CLEC6A SLC41A3 ILRUN RPAP3 AQP3 PPP1R2B TNFSF18 POLR2J2 ASIC2 C5orf15 UFSP2 EGFL7 VEZT CAMSAP2 CAMK2N2 PTBP1 ULK2 ALDH16A1 MED30 THAP11 N4BP2 DVL1 H3-4 CEP78 PRKCI NAPA OR1F1 OR2T6 CHMP1B PLCB2 H3C2 POLR2A TERB1 ILF2 TMEM87B ACOT1 SFMBT1 KAT7 HDGF CSAD COG6 VPS26C ZNF638 GDPD5 CEP43 AKR1C1 OR4K2 ZNF302 ATP1A1 CHD1L RAD51B OR8S1 SPECC1 GPS2 RAB2B WDR27 CCDC116 RHEB MYO5B CADM1 EPSTI1 EIF1AD STAP2 RPN1 OR4E2 MATCAP1 RPL18A OR4F17 DNAL4 SF3A1 OPRL1 LY6G6F-LY6G6D ENGASE CD83 CIMIP2B KIF22 NDRG1 ANKMY1 OR2T10 HOXD8 MOV10L1 SDK2 PAX6 CD59 TRIR COL16A1 PLK1 S1PR4 ORC3 SETD1A PRSS58 ROR2 SFSWAP LRRC56 PFDN1 PATE1 PLEKHA7 DDX5 SIGLEC16 GPR52 MINPP1 BCAT2 ST6GALNAC6 SIAE LCNL1 GEN1 TPSB2 TMEM177 ARHGAP25 COL18A1 IPO9 ACTRT3 KNSTRN DEFA4 SPIC CNGA1 KIAA0232 MED7 FBXL22 ZPBP CUL1 GRM5 C17orf75 ENPP7 NOD2 VPS37C KATNAL1 FUCA2 PAK2 NOL8 P2RX6 ENPEP BIN2 UBE4B WDR55 TMEM88 ANXA11 PPP6R2 CHRNA1 ALYREF ZNF518B GNE FGF11 SDF4 ST8SIA2 IDH3B SORCS2 CLCA4 MRM3 VIRMA HOXD10 TRARG1 SRPK2 LRP10 UMODL1 PLCXD2 PSMB5 NOC2L SAA2-SAA4 HOXC9 MYO7A NAPRT ZNF716 PRDX3 LYLDT1 GOLGA8N LCE3B DNAJB12 COLEC12 GNPNAT1 PEDS1-UBE2V1 F2RL3 DLK2

Column: Table_1.xlsx-S9-Unnamed_22
Genes (1189): SGMS2 CCDC43 ADM5 GNB5 NEURL1 ACSM4 HNRNPA1L2 POMZP3 ANKAR SVOP ZNF736 CGN AKIRIN2 LALBA EPHB3 DGAT2 PIK3C2A HOMER2 SLC2A9 CDH16 SYCE3 PLEC CDC7 DPP9 ARPC4-TTLL3 GALNTL5 PARL MTTP BLZF1 TEX48 SEBOX NF1 SPEGNB NDUFS6 MAPT EAPP FGFRL1 CLCA2 MTMR2 COG7 SNPH OR6S1 PIF1 EFNA2 CCHCR1 GPNMB MT4 AGBL2 C1QTNF12 TSGA10 RNF145 GTF2IRD1 HSPA14 NEK2 SLAMF6 OAZ2 INAFM2 TGFB3 RAB3IL1 TBC1D21 CEBPD OR2M4 CTSV KCNA3 SERPINB11 DDX17 EIF4B ADAMTS14 ZNF354B WDR75 IFT81 AAR2 LCT PCYT1A BMS1 SLC35F1 LIN28A ZNF689 ARHGAP1 CD72 ORAI3 GOLGA2 TMEM222 CRYBG2 NFYA PARP9 CHMP2B POU2F3 ITSN2 PRKCB DEFB126 RPL31 MILR1 SMC6 FIBIN MAFK IRF8 PCGF3 PSPC1 ARPIN-AP3S2 ST8SIA5 KCNMB2 HNRNPA1L3 OR6P1 HADHA FOXK2 HES6 TBXAS1 BIN3 PRR14L RDH11 CADPS LRCH1 TRMT112 TBC1D1 UBE2R2 C1orf185 PKHD1L1 STX2 CCDC71L PEX26 RBM38 RBM23 NLRX1 WDR36 APOBEC3G UBA2 IGF1 RMP64 DRC1 AIRIM MDM2 CSPP1 URGCP-MRPS24 GZF1 POM121C CATSPERT GTF2H3 CLDN14 MAU2 CLDN15 NUSAP1 CSRP3 MET PARP16 SCARB1 H1-6 CTSB MTG1 LAMB2 KCNK3 TTLL9 KCTD4 LDB2 ARID3B OR10X1 GOLIM4 NUDT12 UCN3 TPSD1 HARBI1 VTN SHISA2 CEP95 GJB2 KRT83 SPCS3 CD82 GMPS ZNF84 BACE2 NIT1 NUP37 P4HTM LCOR MAPK7 TMEM150C ACTA1 MS4A6E PYCR1 PLA2G6 SLC19A1 LRRC31 POFUT2 ATP5MF NKD2 SCD M6PR ITGB4 ISOC2 NPBWR1 SLC17A3 RTL10 MNX1 RMDN2 C2orf80 RAC3 DRC11 TACC2 FGF21 TMEM181 EPHB6 PELI2 GPR26 PITPNA THRB TNFRSF25 FGF1 FGF22 GPI AADAT CHRNG EDAR CTBP1 FAM32A PODXL MYADM SALL2 ZNF679 ORC4 MARCHF1 TMC8 SF3B6 TTC1 TMEM86B PLCD4 ZNF92 TRMT1L KLRG2 FABP3 SOST LETM2 VIT MEN1 SAP18 CLBA1 ASB1 ZFAT TUSC2 FAM219A HEMK1 RRS1 CD101 TNNT3 IGFBP6 ATP6V1H TRIP13 VSNL1 GH1 UNC13B ERG28 SLC24A1 TTC38 ELMOD3 RIPK4 CSNK1D DTYMK RNF216 RFC2 DEFB121 CKS1B TICRR NUAK2 HOXC5 RIF1 TM4SF18 UGT2B17 LCE7A SPATA31C1 H1-4 LCE3E ZNF365 TMEM254 SEMA4B DORIP1 PHRF1 MBP MLC1 SORT1 SLURP1 ZNF501 PAK5 NOS3 SCEL FXYD6-FXYD2 YBEY MLANA SEMA4F NMUR2 VEPH1 MISFA PITPNM2 CDYL CYB5R5 TBC1D24 SACK1E PCDH20 SFRP2 LILRA1 GINS4 CALM1 NCAPD2 MFAP3L GOLT1A PTPA MAPK15 FMC1-LUC7L2 MYDGF ACTR3C WNT9A WDR17 ZNF7 TNS1 FAM217B COG3 MICALL2 ECHDC2 CHAF1B RALGAPB PAICS DEFB124 S100A3 NPM2 ODAD1 SYCP3 ANXA5 ZNF347 DOCK2 USP32 KRTAP12-1 NXPE3 USPL1 SP4 RIMS1 RNF149 COQ10B NTNG1 ARMC10 EPS8L2 TMEM67 ICMT ATP5MK ITGB2 CST5 NTSR2 FGFBP3 COX7B2 HYCC1 ALOX15B NPTX2 TAOK2 AKAP10 EN2 DUSP1 VPS36 EPCIP ACTL8 C1orf21 NCMAP HIBCH RHBDL2 USP17L20 PPP1R3C MFAP5 ACTL6B USP17L23 LSP1 SLC4A9 ATP6V0A2 LSMEM2 RPL11 COQ5 SUN1 FLT3LG ADARB1 SCP2 SDSL BNIP1 SDCBP2 MYRF ZNF740 LRRC74A RASL11B ZNF768 LRPPRC ARL6IP6 LRRD1 KRTAP12-2 PCID2 CDK1 AP1B1 PRPF31 RHOT2 IFT122 RNASE3 LRRC24 RIPPLY2 NR2E1 CCDC24 MCM2 CA3 OR10G8 ZGRF1 GJC1 TP53TG3B PRKAR2B CACNA1S S100A13 RFESD PARPBP PLA2G15 RHOBTB1 CPTP SCNM1 ADCK5 FER1L6 DHRS2 CIMAP2 C8G TMSB10 FXYD6 DKK3 RFPL1 ZNF235 SGMS1 GINS1 STPG4 ADNP2 RPL28 ZNHIT1 NANOS1 MAML3 KLF5 GPR183 OR8B8 N4BP3 CHST15 NPR3 SDR9C7 MTMR12 APOBEC4 NFKBIZ CDK15 TFAP2C GPR162 SMYD1 SPTBN1 OPTN RPL39L GAL3ST4 NPR1 PHF12 TULP2 GAL3ST1 TES OR4M1 EXD2 FAM76B CHAMP1 ASPG LRRC37A CTSK FIBP ZC3HAV1 CFAP90 POLR2J3 KLB SPAAR TLR6 HES4 AIM2 PLEKHA4 C1orf146 RNF144A C1orf226 TMEM132A SAMD10 ANKLE1 RAMAC PRELID3A GSTT4 C20orf202 SLC25A20 NFU1 NAA16 NHEJ1 BACE1 TOMM20 ZNF696 EDDM3A TJAP1 IL2RA PNPLA2 RABGAP1L CCNJ STMN3 ZNF572 ANHX DCAF5 ZNF765 LILRA6 UGT1A1 ACOX3 SACK1A PLBD1 DNLZ METTL6 TMEM255B OR1A1 RNF32 KIR3DL2 ADD3 SF3A2 TNIP2 BCL9L C11orf21 ABHD1 PRSS57 KIF26A KCNK7 HEXB PRCD CSTPP1 PCDHA7 TCHP STK35 GSTT2B USP49 LONRF2 ZNF580 TONSL UNC13D ITGA6 LAX1 PRDM11 G6PC2 FKTN CLK1 SPINDOC BCAR3 AVPR1B RABGEF1 PLEKHG6 TRIM24 APRT SEC61B MPP2 MS4A13 OR2AE1 JDP2 SH3TC1 ACE VWF GSX2 VXN SH3PXD2A FREY1 PPP2R5D HOOK3 KRTAP10-6 FNBP1 MYT1 ORAI1 CAMKK2 RNF175 JAZF1 GIMAP1-GIMAP5 POC5 CCDC82 MLEC MYH6 KCNG2 TRIM50 HSBP1L1 DEF6 DNAJC4 RPEL1 SIPA1L3 MMP3 GGACT TOP2B CCNT2 CSNK2A1 C20orf204 DRAXIN POLR3E DOHH MIER2 TRAF3IP2 SUMO4 SLC27A2 ZC3H12D YRDC NTAQ1 PRLHR EFTUD2 TNIP1 TUBGCP6 KSR1 UBE2D4 CD177 TXK SPAG8 SLC1A7 NSMCE4A CPN2 POLR3F RASSF10 CFAP418 HRK ALLC PEX16 GRK1 RPAP2 PDE10A GOLGA8G IRF2BP2 DRAP1 ZNF641 GNPTG OR2G2 PSAT1 ZDHHC8 GPR22 IKZF5 CHP2 RAC1 SPRING1 H3-3B SNX22 QSOX2 CLDN7 ADRA2B DAO CAMTA1 LY6E SAMD12 RTKN2 CLOCK CHST9 RBM43 STX8 SLC30A5 ANGPTL7 MOGAT2 CD300LB ATAD2 UST NUTM2D SPATA32 IFNK SLAMF7 FAM234A IFNLR1 HSD3B7 TMEM38A WASHC5 CSGALNACT1 NIPSNAP2 MKKS GPX3 MMP1 WASHC3 FBXO24 SPSB1 KRTAP10-12 FBRSL1 OMA1 PCGF5 OIP5 CIDEC ANKRD10 NPVF ERMARD HBEGF PTGES3L-AARSD1 ZNF665 TNFRSF8 FAM20A TMEM120B DUSP8 TATDN3 SECTM1 CBY1 DNPH1 RC3H1 CA4 CLEC18A MRPL9 SMC5 AAK1 ZBTB37 KCNK9 ADORA2A POPDC3 PPP1R27 ATIC AHRR RILPL1 RFX2 CRYGS FOXC1 ATOSA MROH2B SLF1 CTBS ART3 BCLAF1 EPN2 CCDC124 NXNL2 PRR13 COL13A1 MAP3K3 THBS2 GNB1 FAM90A13 KMT2E EIF4E PIK3CA AMFR IRF4 VOPP1 ANKRD39 ECEL1 TMEM86A SIRT5 GPR137C NDOR1 CACNA1C RAET1L FBXW11 SMG6 TMEM278 PLD6 HOMEZ ARHGAP11A KDELR1 RPL17 CNN2 UHMK1 TJP3 SLC24A3 TXNRD3 SLC22A11 PHF24 PTPN1 AP2A2 IFT43 LRCH4 GNG7 SWI5 EGR3 COX20 CAPN1 CIMIP2A MCM7 MPI CDC14A ACD HTRA2 EP400 ALX3 PCMTD1 DHRS4 KATNA1 PTTG1IP PRSS55 KIF3A NLRP12 DAPK3 ARF1 RAB17 H3C7 VCPIP1 PIEZO2 CBS UFSP1 PRPF38B SLC16A4 DQX1 RHOU S100A8 SMCO2 CLEC1B SIRPB1 THOP1 KTN1 VDAC1 EHD4 MPV17 ANP32B BOLA2 DNAJB14 C1orf56 C4orf33 SLC6A12 HERC1 MANBAL CHMP7 ADCY7 ZDHHC12 DOLPP1 CEP63 PTMA TP53 LENG1 NEURL1B ZC3H11A ZNF75A SRD5A2 TEX55 SSC4D POP5 MASP1 PCDHGB5 CEL MCTS2 TMEM115 FAM246C NKX1-1 CUL2 TGFBRAP1 UBE2V1 C2 PPP4C KIR3DL3 NAP1L1 TMEM132C PGBD2 PPIA GUCY2D NME3 SLC35F6 RESP18 WNT6 TBCEL SEC11A CDPF1 C12orf56 LACTB2 FOXS1 CD27 ZFYVE19 ENSA USP17L26 HK1 TMEM178B HDAC1 SDAD1 RCVRN MTFR1 RNF130 PRRG4 MRGPRX3 SLC37A2 CD2 WNT7A ERAL1 TEKT2 DOK6 SLC39A3 USP50 TAF11L6 NCAPG2 RNF224 INHBB LIMD1 F2R PRRT4 PDE7A MYH13 SALL3 NGRN NOS1AP DAD1 LRP11 CTDSPL2 KRABD3 CD300A MED28 ZNF155 MRPL35 DCXR NRIP2 CYP2W1 USP18 CPXM1 C10orf105 FAM107A UBXN11 VDR ZBED3 LRRIQ4 CCDC106 DIO1 MRPS33 CLIC1 CDC25B SLC3A1 KLHDC8B SEC14L4 SPHK1 PRSS8 SLC22A17 TMEM131 ADRB3 MAP2K2 DET1 MYO5A CPNE2 ANKRD29 SPEN KCNQ2 LRRC43 UNC5CL PLPP5 DHRS7C SYNGR1 CATSPER1 FBLN7 RPS6KA1 ARL16 CD93 PPIAL4H XPO4 SLC36A2 RBFA ARFRP1 PIGO ZNF500 PM20D1 FNDC7 NFATC2IP FAM222B DBP ZNF879 CD300H APOA1 WDR48 PYHIN1 PDGFA ABCF2 PCED1B ZDHHC6 ANKZF1 TMED7-TICAM2 RITA1 SLC5A8 MAFG BNIP3 PXDNL BSPRY C19orf73 ISG15 DRGX PPP2R1B CCDC146 TFDP1 PRC1 LIPT1 LNX1 MUC12 SQLE FANCA CASTOR1 AIG1 SLC26A3 ROGDI AP1M1 LTK LONP1 ABCB8 NICOL1 AP5S1 CCND1 PFN4 PREB SLC26A5 NBPF20 KTI12 SOX17 HEMGN TCHH HPCAL1 S100P KIFBP ZNF445 GRAP TUG1 EBF3 SPTSSA PAX7 RGS10 NFE2 LIAT1 GPBP1 ZNF579 KDM3A AHI1 SEPTIN2 OR10Z1 C3orf62 TTC33 UNC93A FMNL1 KRTAP19-5 DRC11L RPL4 MVP LUC7L3 MRPL55 ANKLE2 TM9SF4 EFEMP2 ZNF672 ACRV1 TRPM5 PLOD3 EHF SELE PLIN2 NCALD ECE2 ABHD15 SYT5 FAAP24 PES1 AHSG ALAD ZBED8L ZNF843 ATP5MF-PTCD1 POU2AF3 PURB KYNU KCNAB1 PELO TREML1 RPL18 USP45 STAM2 OTOP1 DPYS SCN4A RPL13A CEP164 KRABD2 FURIN IKZF3 CTDNEP1 UVSSA EIF4A2 CCDC121 AQP10 TEX2 STAB1 UBXN2A PTPN23 NOXA1 PPFIA3 APBB2 EVI2B C9 AKIRIN1 GPR21 RD3L AGTRAP CCDC14 PAQR9 ATRN GATA2 VSX1 RNF13 OSTM1 NADK ZPBP2 NCAPD3 NABP2 BMPR2 PIBF1 ZNF207 ARHGEF10L HEPHL1 TRERF1 CYB5R4 ANLN NEDD9 ATP7B OR2T35 CDR2 NT5C1B-RDH14 DEPP1 TRIM54 OR2T29 SPDYE17 SFI1 ATF5 USP37 MFN2 XCL2 CASTOR2 STAP1 RAB6C OR4K5 POLD1 ELF1 GORASP1 UBE2G2 CAMK1D GP9 MAIP1 CBFA2T2 KRTAP19-8 MAPK8IP3 TIFAB JCAD PRNP TRIM7 RPS2 GMCL1 METAP2 CDC14B ORM1 SPDYE12 TSEN15 CFAP20DC SMARCD2 NTHL1 TXNL4A OGN ENDOG MYL2 IMPA2 MAK SULT2B1 KATNAL2 IL17RB CAV1 SPOCK2 ATF7-NPFF HOXD9 ANAPC5 TGIF2-RAB5IF THYN1 NUCLEOLIN ZNF518A UGT2B28 RNFT2 ZNF705D ATXN7L3 YPEL5 SOX7 MRI1 H4C2 TSEN54 TAF1C ZNF395 SOX1 C4orf54 NGDN SCYL3 USP17L17 KRT6A PIWIL2 MED15 CA7 TFB2M C1QTNF7 IZUMO4 GNG14 VWA7 TMEM238L LINGO3 SLC36A4 NOP53 DPY19L4 MPHOSPH10 NAB1 PLEKHM3 OXNAD1 CAD SPRR2B USP30 SLC7A7 OR4E1 OVOL2 RGCC SLC25A42

Column: Table_1.xlsx-S9-Unnamed_23
Genes (1186): ZNF721 ATP1B2 MTMR9 SCUBE3 CFAP126 BAD RRM2B TP53I11 COG5 RUSF1 GRIK3 FAM3D LRMDA INPP1 ATP5MC2 SHB JADE2 PCBD2 BSPH1 GZMK ANAPC1 EVI5 CTC1 SYF2 COA1 RPUSD3 OR13G1 ZNF25 ANKRD53 TINAGL1 PCDHGA7 IGFN1 MIX23 HECTD2 MYBPC1 GIMAP5 CCDC144A COQ10A GPR61 C20orf141 FIGLA THAP4 THAP9 SLC17A5 FAM187A KISS1R DTX2 FAM24B SLC4A3 TCERG1L LIN28B ZNF789 NUDT22 CFC1B STMN1 CDC20B ATP6V0D1 KRT75 BHLHE23 BTNL9 HIGD2B MS4A8 CLDN22 HORMAD1 ZMYM2 CARD9 PSG6 FBXW10 NECAP2 NELFE RFX5 FAM53A EXD3 PCDH8 TMEM18 STK10 QPCT SLCO1B3-SLCO1B7 COLEC11 ADIG CCDC166 MEIKIN AREL1 RRH FLAD1 PPIF RANBP2 GPBAR1 MREG UBTD2 KRTAP19-3 DCAF13 SLC26A11 ETV1 ANKRD31 MAP3K7 GAPT NRROS F12 CLDN6 SLC6A20 SP100 SWT1 BCAS4 DMBT1 COMMD1 OPN1SW PTCD1 LRRC45 GFOD2 MED21 MEOX1 ASB10 UNC45A MGA USP21 PEDS1 DDX19A PHC3 PSMB2 ANKS4B FOXF1 PTK6 CD58 SMUG1 JAG2 MNDA NCOA2 HAS3 MAP3K20 SLC38A12 MRM2 ISY1-RAB43 TCF7 TPPP3 VPS4A CLUH HIC1 C1S PEX11A MAZ ACMSD IGSF10 SLC36A1 IMP4 SPSB4 HOXC8 C3AR1 NUP133 IZUMO1 CCDC177 C2orf72 ZNF140 DEFB132 NANP KMT5C AFMID MAPK6 ALDH1B1 KIAA1328 TSKU PLXNB1 SHISA5 SCYL1 TSSK6 PIWIL4 KHK DPF2 DEFB134 YWHAG EPN1 BBS10 PTP4A3 SOCS4 MSI1 GALT EMP2 CPT1C TTYH3 SLC27A4 TDRP CLIC5 DROSHA UTP6 PRSS56 RBFOX3 KIRREL1 XKR7 LATS1 PDE7B CEACAM19 CTSD FTSJ3 ANAPC11 RAB14 MRPS7 SEPTIN14 DLGAP5 ZNF683 DRC3 ANPEP RADIL TRMT10C SLC25A18 ZC3H3 RIMS2 USP2 KRTAP24-1 F5 ITGA2 RAB3C ETNK2 SELP DICER1 MMRN2 VMA22 METTL21A HARS2 ACAA1 ZNF248 CCR9 DCLK3 RHCG CPAMD8 TMEM253 CLEC3B GFI1B MTERF1 BBS12 C1QTNF4 CBLL1 SLC2A4RG GREB1L CSTF1 LHFPL5 CIMIP2C LYSMD4 CCDC187 ZNF239 PYGM TNK1 FASTKD2 ECRG4 DPP7 MAPDA CCRL2 LRRC73 SIRT4 RO60 AMDHD2 TIAM2 TARDBP MRPL37 FAM149A GCNT1 IKBKB TNFRSF10D SOCS6 GCKR TCF3 SSU72 LMAN2L NAIF1 TRAPPC2L LHPP RASGEF1B RRP1 HAPLN3 ZNF596 ZNF512 SIT1 MIDN POTED PRSS41 TAF8 C4BPB GPX7 SFN ANKRD36B PPDPFL PLCXD3 OR2M5 NMRK2 LSM14A NCOA1 GALNT14 COXFA4L2 SEPTIN9 NET1 ZCCHC10 RHD UGGT2 EIF3H CCAR2 ACTR5 ADAM22 COL12A1 RASA4B RAMP3 DCAF7 CPSF7 FCGRT PLEK2 PSME4 RCAN3 CREM GADD45GIP1 SERPINE3 CHAC1 CENPO GALNT13 GPR75 MT2A GH2 TCF7L1 SRPRA SH3BP1 OGDH ZNF507 OSBPL2 PEX5 FBXO28 KLHDC7B EGF NRP2 DCBLD2 NOL12 ZNF35 DRG1 TVP23A EFHD1 FOXO1 IFNGR1 HNRNPU RGPD6 NR4A1 TIRAP NPFFR1 SLC7A10 CBFA2T3 ADIRF ENDOD1 SMIM13 IFIH1 CASQ2 HNRNPC PPP1R3D FAM131A ITGAM ASB13 PLD4 TNNT1 FBXO34 DCT NKAIN4 CYFIP1 CHST8 NHLH2 CST11 CIAO1 PLRG1 MPND TSC22D1 C16orf54 H3-5 CENPS TRPC3 DDR2 C1orf87 TNR RSKR ASCL5 ZBTB11 CFD BNC2 ELMO3 TMEM268 MCIDAS DPT PNP FIS1 XPR1 OGG1 DBI ZFYVE26 TMEM163 RNF166 SP7 TYRO3 CCDC17 ING4 HEPACAM2 PLPP6 PDZD7 POLD2 MAN2B2 UROD MFSD2B EFR3B CST3 SNX27 DMAP1 GRIN2D MDN1 METRN KIAA2012 UBR3 OR13J1 RPS23 PCDHA2 MGAT4D BAG5 PEF1 CAMKV RAB11FIP4 DGCR8 SERPINA12 POLR1A ARMC9 DCLRE1C FARP2 SPRY4 CTDSPL SOHLH1 INTS9 CDK10 PNPLA3 VMA12 GPR176 MIGA2 TPRN ZNF70 RAB7A GLS ATP8B1 ANKRD30B TDRD12 ADAMTS12 ADH1B SPATA21 MXRA8 LYPD8 CER1 CHMP6 PEX14 NDUFA2 CDIPT KIAA1143 OR1L1 PAOX CCN6 OR10D3 PTPRN RAP1GAP2 PLEKHB2 FAM124A MOCS3 CCDC74A C1GALT1 TMEM200A NFX1 MAFF FCN2 AARSD1 USP20 RNASET2 SCCPDH B3GNT6 ABCG4 INS-IGF2 IGDCC4 OR2L5 ERI1 OR10R2 SNAP91 PIAS3 SLC36A3 SYNDIG1L CD164 OR2AJ1 CDK3 CAPN13 KIF7 PAXBP1 UFD1 PCED1A SPDEF DPM1 H2AZ1 HBM HES7 PEX39 C2orf69 RPH3AL IFITM5 CEACAM16 RNF14 CA2 RIIAD1 DAB2IP TAF6 LIF PRRT3 FBXO44 FGD4 PTPN5 GFAP TPM4 C10orf120 SF3B3 MT1H ACAD9 VAMP1 ADSL ACADS ACAD8 IL31RA B3GLCT SEMA5A MT1E TYMS MAMDC2 GPR35 GABRA2 ZP3 MKNK2 SPDYE5 SCARA3 TAF11L8 ATP13A1 LY9 CNPY1 KCNK4 USP40 FAM90A10 SEL1L3 HEXD PCDHB12 LATS2 PRR5 ABCF3 PITPNM3 STXBP3 LMNB1 VPREB3 SMAD7 CNOT6L TIMD4 ANXA13 COLQ IL10RA CREB3L3 KMT5A CYB561 ATN1 CCT4 NAA40 TRIAP1 CADPS2 MBTD1 NINJ2 MYBL1 OR2B11 ZNF706 PEX7 LETM1 GRK6 XKR6 PSCA MC5R SULT6B1 CFLAR METTL4 LPAR2 XPA AP4M1 PSIP1 TUBB8B CCDC192 GTF2IRD2B RIPPLY3 INTS15 UBL7 SLC48A1 CD14 PDZD2 GJA4 ZNF852 MYORG FLYWCH2 TENM3 THAP6 TADA3 LMF1 HAUS3 CATSPERD TMEM97 SAXO4 CUX1 ERN1 COLGALT1 RASSF2 ADCY10 EDARADD SPAG5 UGP2 NDUFS5 TM7SF3 ZMAT4 TCTA TAF5L GID4 FCSK TARS3 PCBD1 GALK2 SPDYE4 PFAS TADA2B ZNF34 LENG9 MFAP1 RNASE8 CD300LF NAA38 NEK5 DYRK1A APEH EFNA3 OASL ATP6V1C1 RRN3 PLEKHG1 CIMAP1D CD69 LYG1 POTEB FBXL14 GCM2 COG1 PKP1 RMND1 TUBB3 LYRM2 TFRC ACADVL ZC3H13 CPLX3 OR1N1 C3orf18 MLLT11 FXYD2 SLC25A1 DEFA3 RHOF SBK2 TMEM218 SLC35D3 UQCC4 SKA3 STK31 RAB11FIP3 CFAP77 ZMYM1 MICAL1 BCKDK UGT1A5 EGLN3 EHD1 VCP NRTN CDK2AP1 LRTM2 PGAM5 ZDHHC16 PANX1 MPPE1 HDAC10 PROP1 CALCOCO1 RETREG2 IFT88 NSD1 MMP8 GUSB TCN2 MTF1 PWWP3A SMAD5 KANK1 POGZ PDCD1LG2 YPEL3 TMUB2 NPIPB9 CPZ ALOX5 BPIFA1 IGHMBP2 ANKRD24 TMCC3 CSNK1G3 H2BC12L TMEM87A PYGB SLC38A1 OCM SUMO3 ESS2 GSTM4 U2SURP PCDHB14 KRT81 MTMR3 HVCN1 CD19 DEFB123 PABPC3 RNFT1 AGAP6 TLE5 CHD2 KCNT1 KRTAP21-3 PIGZ HAPLN4 IL9 RUMY1 TOB1 ANAPC4 CAPZA2 ARL6IP4 SPATA19 FAM240B DCTPP1 SCG3 FAM184B MINDY4B OR4N2 PRMT2 HDLBP XRCC4 ZKSCAN1 UTS2R BPIFA2 FGF4 FADS2 ZBTB2 FZD8 TXNDC9 ELMOD2 NIBAN3 ANKRD49 HIRIP3 PRKAR2A U2AF1 RAPGEF4 CTXND2 TYW1B CDKN2C ARHGAP31 ABHD2 NPRL2 VPS50 FCRLA PLGRKT SRSF12 PSMC1 INPP5A MCOLN3 OTOF ZNF511-PRAP1 P4HA2 SEC14L2 MRPL42 VAC14 IQGAP1 ZNF479 ACP2 BTBD6 OR2T7 ACBD7 HYOU1 HM13 HTR6 RBPJ NUDT19 SPPL2C GSTT2 TGM3 ZFP90 TSPAN18 NANS OR4A47 SERINC4 PDCD11 RPS6 SIRPA PDLIM7 HID1 GREM1 SAXO6 AASS TUBA4A SMPD2 ABLIM2 TTC39A OR2V1 GPR3 RAB10 ADGRG6 HMBOX1 INO80 TAGLN GORASP2 ZNF226 DYNC1H1 MYO15A IGSF6 SH3BP5L EPN3 SLC52A3 ACTR8 MAMDC4 RBBP5 CARD10 BCL6B CASP8AP2 TBPL2 PIP4K2C DIP2C LYAR NUP214 BIRC2 BRPF3 NDUFA11 BRD1 ARID1B SNURF NMNAT3 KRT6C SPATA31C2 SAMD11 OR4K15 TMEM17 TCP11L1 MOB2 UBE2O CTNNBL1 NODAL LGALS2 ASPHD1 KDM6B SLCO2A1 PAMR1 ENPP4 SPSB3 SRMS ADAMTSL5 ACAN ALKAL2 CELF4 RAB11FIP1 FASN CNMD RANBP10 RPS8 DDB2 TBC1D13 NBPF10 PNOC HDC DLX2 LMBR1 ADAMTS17 AZIN1 CAPRIN1 FOXH1 TMEM185B SRRM1 MNT SNX15 DENND2D ARID5B PIGQ CIPC TOLLIP DEFB119 HAGHL LRRC2 SCAND1 PCDHB1 UBASH3A RAB6D GABRR1 PSG7 IGF1R MORN5 CATIP RPL3 KDM7A TRMO USP17L7 CCSAP OR1J2 KBTBD4 SOD3 FKBP8 FCRL4 SLC46A1 CDCA7 VPS18 PSMF1 RNASE11 SET ZNF777 CA10 CCNC XPOT TBC1D2 PEX6 ELFN1 TMEM179 RANBP3 MADCAM1 CCDC88B FAM241A BTBD19 MINDY2 TMED5 CRYGA SOX13 TMEM94 SNX20 SPAG6 DEPDC5 UQCRC2 DYNLT1 TRNT1 CBX6 IL18 PLCB4 RPRM ATG14 PEPD NR2C2AP NUCB1 IHH SLC35E3 CHAD METTL18 VIPR2 RHOBTB2 CIAO2B TSSK2 FCRL3 IRX1 CRYGB BLOC1S2 RNASEH2A COX6A1 TSPAN3 TMEM69 OR11H12 CHRNA9 SCTR USP24 CYP1B1 SFTPA1 LRRC4 BTBD3 PCDHGC3 SLC29A4 KDM2B DNAJC5B AGGF1 SLC9D1 ERV3-1 TLR1 ACAT2 GCA GALK1 ATP8A2 EXT1 C4orf36 FBRS TSPAN1 MS4A4A OR2T11 CA11 KCNQ1 DBNDD1 ZAP70 EFR3A PCDHB6 ENTPD6 CBL PUSL1 MED24 LTBP2 SPDL1 LZTS2 ZNF229 SRA1 EIF2D CGB7 MLF2 DNASE2 GSG1L2 ZNF660 SH3BP5 MAB21L3 TAC4 CAV3 FAM110D RDH12 ADH4 JADE1 RAD23B STRADB TBK1 DNAL1 TMEM14A JOSD2 ARMH1 FAM241B CARMIL2 SH3RF3 PPARA TLCD1 RGL4 OR14C36 HMCN1 RDH13 CIROZ ALKBH7 GPR146 SUGT1 PRDM9 FBXW8 CLPTM1L PRSS51 WDCP RGPD1 DOK3 CST9 NT5C1B SLC16A3 FAM216B B3GNT3 DUSP15 MYL9 SRCAP RAB23 TSPAN4 HDGFL2 COQ4 CPM GP1BB CHTF8 MINDY1 CIB4 RNF126 FBXW2 MACF1 EPHA1 PDCL3 GART MT1B MDM4 DHX8 AMPD2 FETUB PTPRG ENOPH1 SEC14L5 RAD50 AASDH CTIF METTL25B ZDHHC17 CORO2A IFI16 OR6N1 ATAD5 STX10 LEF1 SDHD PRPF6 GKAP1 DNASE1 AGO2 P2RY14 PITPNC1 IFT57 CHAF1A FAM90A14 AJUBA MRPS17 SELENOT ZDHHC19 SOD1 OGFRL1 MOB4 OR1G1 HSPA4 TRABD LAP3 CD200R1 CZIB GPM6A HECW1 RNF115 ESCO1 ZHX1 USP17L28 HTR3C H2BC26 FZD6 C8orf90 KIAA1671 RPS9 SNX25 SUSD3 CDHR3 MAPKAPK2 PRSS37 CFAP65 EDC4 NUP58 RRAGD LRP2 PDZRN3 C14orf93 VAMP8 CXCL13 NEFH GALNT11 KRTAP13-2 ZNF462 LMCD1 SGSM2 FBH1 PCOLCE2 AHCTF1 CELSR2 SPATA6L TBL2 VPS54 STN1 H2BC7 PRPF19 CRHR1 VIPAS39 PCP4L1 SCAPER UCK1 GNG5 SYT13 CCND3 PRSS23 PGS1 ZNF438 ATL2 C2CD2 OSBPL10 ATP5F1A RFLNA HAAO GLI4 ZNF746 CD160 INSYN1 SNRPA1 B3GALNT2 C22orf23 RAD9B CYBRD1 MYOM3 GLUD1 OR2M7 C5orf22 LEP NPHP1 GDF15 SST
